Paper: PMC8426223
Gene lists read by software from the paper's tables and supplementary files (Rummagene). Names were converted to human gene symbols, whatever the organism studied; row order is not kept.

Column: 10048_2021_Article_656.nxml--Tandem_repeat_expansion_ataxias
Caption: screened a large cohort of 194 cases with progressive SAOA for causative variants in **2**  Genes recurrently involved in several series of ataxic patients, with pathogenic variants detected by next-generation sequencingCACNA1AFamilial hemiplegic migraine type 1 with progressive cerebellar ataxiaSpinocerebellar ataxia type 6ITPR1Spinocerebellar ataxia 29, congenital non-progressiveATX-ITPR1SPTBN2ATX-SPTBN2SPG7ANO10SYNE1SACSSETX
Genes (12): RFC1, TBP, ATXN1, ATN1, ATXN3, PPP2R2B, ATXN10, DAB1, CACNA1A, ATXN7, TWNK, NOP56

Column: 10048_2021_Article_656.nxml--Gene
Genes (8): SPG7, SYNE1, ITPR1, ANO10, SPTBN2, SETX, SACS, CACNA1A
